Paper: PMC10923942
Gene lists read by software from the paper's tables and supplementary files (Rummagene). Names were converted to human gene symbols, whatever the organism studied; row order is not kept.

Column: 41467_2024_46334_MOESM1_ESM.pdf-5-S12
Genes (7): RPS13 RPS15 RPS16 RPS17 RPS18 RPS19 RPS20
